Source: Rummagene, which extracts columns of genes from supplementary tables. Genes are given as human symbols even where the study used another organism, and not in the table's order.

Genes (16): AHR ATP1A1 ATP1B1 CYP1A1 CYP2B6 EGFR FLT1 HIF1A IL6 JAK1 JAK2 KDR NRP2 STAT3 STAT4 VEGFA
Column: fphar-10-01046.nxml--Genes_proteins
Caption: higher degree played an important role in central correlation. The results are shown in **Table 5**  The topological parameters of PPI networkVEGFASTAT3EGFRJAK2JAK1IL6KDRFLT1NRP2HIF1ASTAT4CYP1A1AHRATP1A1ATP1B1CYP2B6

Genes (11): ATP1A1 CYP1A1 EGFR FLT1 HIF1A IL6 JAK1 JAK2 NRP2 STAT4 VEGFA
Column: fphar-10-01046.nxml--Node_1

Genes (12): AHR ATP1B1 CYP2B6 EGFR FLT1 HIF1A IL6 JAK1 JAK2 KDR NRP2 STAT3
Column: fphar-10-01046.nxml--Node_2

Paper: PMC6759796
